Paper: PMC9999528
Gene lists read by software from the paper's tables and supplementary files (Rummagene). Names were converted to human gene symbols, whatever the organism studied; row order is not kept.

Column: 13578_2023_1003_MOESM6_ESM.xlsx-1c-Unnamed_1
Genes (8): FEV, FOXA2, ISL1, NR2F2, PEG3, RFX6, TF, ZMAT4
